Paper: PMC11144194
Source: Rummagene, which extracts columns of genes from supplementary tables. Genes are given as human symbols even where the study used another organism, and not in the table's order.

Column: 41467_2024_48854_MOESM4_ESM.xlsx-Signature_list_csv-Hallmark_NFKB; 41467_2024_48854_MOESM4_ESM.xlsx-GSEA-genes
Genes (194): ABCA1, ACKR3, AREG, ATF3, ATP2B1, B4GALT1, B4GALT5, BCL3, BCL6, BHLHE40, BIRC2, BIRC3, BMP2, BTG1, BTG2, BTG3, CCL2, CCL20, CCL4, CCL5, CCND1, CCNL1, CCRL2, CD44, CD69, CD80, CD83, CDKN1A, CEBPB, CEBPD, CFLAR, CLCF1, CSF1, CSF2, CXCL1, CXCL10, CXCL11, CXCL2, CXCL3, DENND5A, DNAJB4, DRAM1, DUSP1, DUSP2, DUSP4, DUSP5, EDN1, EFNA1, EGR1, EGR2, EGR3, EHD1, EIF1, ETS2, F2RL1, F3, FJX1, FOS, FOSB, FOSL1, FOSL2, FUT4, G0S2, GADD45A, GADD45B, GCH1, GEM, GFPT2, GPR183, HBEGF, HES1, ICAM1, ID2, IER2, IER3, IER5, IFIH1, IFIT2, IFNGR2, IL15RA, IL18, IL1A, IL1B, IL23A, IL6, IL6ST, IL7R, INHBA, IRF1, IRS2, JAG1, JUN, JUNB, KDM6B, KLF10, KLF2, KLF4, KLF6, KLF9, KYNU, LAMB3, LDLR, LIF, LITAF, MAFF, MAP2K3, MAP3K8, MARCKS, MCL1, MSC, MXD1, MYC, NAMPT, NFAT5, NFE2L2, NFIL3, NFKB1, NFKB2, NFKBIA, NFKBIE, NINJ1, NR4A1, NR4A2, NR4A3, OLR1, PANX1, PDE4B, PDLIM5, PFKFB3, PHLDA1, PHLDA2, PLAU, PLAUR, PLEK, PLK2, PLPP3, PMEPA1, PNRC1, PPP1R15A, PTGER4, PTGS2, PTPRE, PTX3, RCAN1, REL, RELA, RELB, RHOB, RIGI, RIPK2, RNF19B, SAT1, SDC4, SERPINB2, SERPINB8, SERPINE1, SGK1, SIK1, SLC16A6, SLC2A3, SLC2A6, SMAD3, SNN, SOCS3, SOD2, SPHK1, SPSB1, SQSTM1, STAT5A, TANK, TAP1, TGIF1, TIPARP, TLR2, TNC, TNF, TNFAIP2, TNFAIP3, TNFAIP6, TNFAIP8, TNFRSF9, TNFSF9, TNIP1, TNIP2, TRAF1, TRIB1, TRIP10, TSC22D1, TUBB2A, VEGFA, YRDC, ZBTB10, ZC3H12A, ZFP36
